Gene lists read by software from the paper's tables and supplementary files (Rummagene). Names were converted to human gene symbols, whatever the organism studied; row order is not kept.

Genes (20): APC, BRAF, CTNNB1, ERBB2, FBXW7, FGFR2, KRAS, MLH1, MSH2, MSH6, NRAS, PMS2, POLE, PTEN, RPL22, SMAD4, SOX9, SPOP, TGFBR2, TP53
Column: 12967_2025_Article_6640.nxml-Table_1-Gene

Paper: PMC12150591
